Gene lists read by software from the paper's tables and supplementary files (Rummagene). Names were converted to human gene symbols, whatever the organism studied; row order is not kept.

Genes (13): ADAMTS1 AKT1 ALDH3A2 ASPH EHF EPHA3 ETV1 MAPK14 NCAM2 PARP1 PEBP1 QKI UTRN
Column: 12964_2017_206_MOESM1_ESM.docx-4-GENE_NAME

Paper: PMC5721601
